Paper: PMC11960544
Gene lists read by software from the paper's tables and supplementary files (Rummagene). Names were converted to human gene symbols, whatever the organism studied; row order is not kept.

Column: main.nxml-Table_1-Unnamed_1
Genes (40): TIMP2 COL14A1 COL1A2 SERPINF1 COL3A1 QSOX1 CTHRC1 FBLN5 C1S FBN2 KRT6B FSTL1 IGFBP5 LOX IGFBP4 DCN FN1 COL6A2 ITGBL1 OLFML3 FBLN1 SPARC IGF2 LUM TIMP1 VCAN THBS1 LTBP2 COL5A2 FBN1 CST3 LAMC1 DKK3 PENK COL1A1 CLU RARRES2 COL15A1 COL5A1 IGFBP3
